Paper: PMC12836043
Source: Rummagene, which extracts columns of genes from supplementary tables. Genes are given as human symbols even where the study used another organism, and not in the table's order.

Column: HBM-47-e70459-s001.docx-8-PLS1
Genes (402): AACS ACTN2 ADAD2 ADAP1 ADCY1 ADCY2 ADTRP AFAP1 AGMAT AIMP2 ALAS1 ANKRD30B ANO3 ANXA11 ANXA4 AP1S1 AP2A1 AP2S1 AP3S1 APC APOO AQP7 AREL1 ARF5 ARHGEF25 ARHGEF4 ARL2 ARL4D ARPC1A ARPC2 ARRB2 ASB6 ATL1 ATP5F1D ATP5MC1 ATP5PO ATP6V0E2 ATP6V1G2 B3GALT2 B3GNT4 BAD BAIAP2L2 BAP1 BBLN BCL11B BDH1 BDNF BICDL2 BRF2 BTBD9 BTNL9 C1QL3 C3orf80 CALM3 CALN1 CALU CAMTA2 CCAR2 CCBE1 CCDC106 CCDC124 CCDC3 CCDC87 CCDC92 CCKBR CCM2 CCNH CCNL2 CD163L1 CD52 CDH13 CDK16 CDK17 CDK5 CENPF CENPP CENPX CHP2 CHRNA6 CHST15 CIAO1 CIC CIDEA CIDEC CIP2A CLEC2L CLEC4G CLMB CLMP CLPS CLSTN2 CLTA CNIH3 CNTNAP3B COA1 COA6 CRHBP CYSRT1 DCAF6 DDX41 DGAT2 DHCR24 DIO2 DIO3 DPH2 DRC5 DRG1 DUSP2 DUSP23 DYRK2 E2F1 E2F3 EEF1AKMT4 EFNA3 EFTUD2 EMC3 ENPP6 ENSA ENTREP2 EPHA7 EPHB3 ERICH1 FABP3 FAM167B FBXL15 FBXW7 FDFT1 FEM1A FEZF2 FH FHIT FKBP1B FLAD1 FLOT1 FMNL1 FOSL1 FRK FURIN FZR1 G6PD GALNT17 GAS2L1 GATB GCHFR GCNT1 GFUS GGPS1 GIT1 GLRX GLRX2 GOT1 GPATCH4 GPR22 GRIK4 GSKIP GUK1 HAPLN1 HAUS7 HBQ1 HDAC3 HEY1 HMOX2 HOMER1 HRK HS3ST2 HSPA12A HSPB3 HYAL3 IDH3A IGSF21 IL11 IL12RB2 INHBA INKA2 INPP4A INPP5J ISLR2 ITGA8 ITGB1BP1 JMJD8 JPH1 JPH3 KCMF1 KCNAB1 KCNJ4 KCNK1 KCNMB2 KCNN1 KCNN2 KCTD17 KCTD6 KIRREL2 KLK7 KNSTRN KPTN KRT14 KRT17 KRT31 LAGE3 LARGE1 LCP2 LETM1 LGALS8 LGI2 LHX6 LMO7 LRRC14 LRRC2 LRRC38 LRRC8B LRRN2 LY96 LYPD8 MAP2K4 MBLAC1 MCHR1 MEAK7 MECR METTL1 MFSD12 MGST3 MICB MON1A MPPED1 MREG MRM3 MRPL2 MRPL21 MRPL24 MRPL28 MRPL37 MRPS18A MRPS22 MSRA MXRA7 MYBL1 MYH10 MYLK4 MYO5B NAB2 NANOS3 NAPA NAPG NDFIP2 NDUFA3 NDUFA8 NDUFAF4 NDUFB3 NDUFB6 NECTIN3 NETO1 NEUROD2 NEUROD6 NFS1 NIP7 NKD2 NOS1AP NPFFR2 NPHS1 NRAP NRBF2 NTPCR NUDT14 NUDT18 NUMB NXPH2 OPN4 OR14I1 OTUB1 OVOL2 PARD6A PC PCDH20 PCDHAC2 PCDHB2 PCSK2 PCYOX1L PDE1A PDHA1 PDHB PGAM5 PHAF1 PHF23 PHF24 PIERCE1 PIM2 PLA2G7 PLEKHA2 PLEKHG5 PNO1 POLR2E POP4 POPDC3 POU3F1 PPARG PPIAL4G PPP1CA PPP1R7 PRKAG2 PRKCG PRKCZ PRMT8 PSMB3 PSMD12 PTER PTGR1 PTK2B PWWP2B QTMAN RAMP3 RAP1GAP RARRES1 RASGEF1C RHOF RNF175 ROBO2 RPL27A RSPH14 RTN4RL1 RTN4RL2 RXFP1 SCN4B SCN8A SDK1 SEZ6L SH3BGR SIPA1L3 SLC1A6 SLC25A19 SLC26A4 SLC35F1 SLC45A4 SLC47A1 SLC66A2 SLC68A1 SLC7A14 SLITRK5 SLN SMIM43 SMYD5 SNAP47 SNAPC3 SNN SOHLH1 SOSTDC1 SPATA18 SPRY1 SPRYD3 SSC4D STK32C STK39 STXBP5 SYDE2 SYNJ1 SYTL3 TAB3 TAC1 TBC1D31 TBCCD1 TECTA TEX2 TEX47 TG THEMIS THEMIS2 TIMM17A TIPE3 TJP3 TM2D2 TMEM44 TMEM70 TMTC1 TNFRSF21 TNNT2 TOMM22 TRADD TRAF3 TTLL11 TUBA4A TUBG2 TUSC2 UBE2Q1 UBE3C UBQLN1 UBXN6 ULBP2 USE1 USP7 UTP4 VIT VPS13D VPS50 VSTM1 VXN WNT10A XTBD1 ZBTB18 ZBTB45 ZDHHC23 ZDHHC3 ZFYVE21 ZNF233

Column: HBM-47-e70459-s001.docx-8-PLS1_2
Genes (409): ABCA3 ABHD10 ABHD12B ABI1 ACKR1 ACO2 ACOT13 ACOT8 ACTL8 ACTR3B ADAM11 ADCK2 ADGRA2 ADGRB2 ADRA2C AIRE AKAP8 AMFR ANAPC7 ANGEL1 ANKRD13B ANKRD27 ANKRD29 APBA2 ARHGAP25 ARL15 ARL16 ARPC4 ARV1 ASB2 ASIC2 ATOH7 ATP1A1 ATP2C2 ATP5F1C ATP5MF ATP6V1E1 ATP6V1F ATXN7L3 AZIN2 BAAT BCAS3 BNIP3 BRWD1 BSG C8orf33 CABP1 CABP7 CABYR CACNA1H CACNG3 CALM1 CARMIL2 CBFA2T3 CBLN2 CCDC110 CCDC77 CCNB1 CCND3 CCNI2 CCNY CDH11 CDHR1 CEP170B CHCHD6 CHPF CNIH2 CNTN1 CNTN6 CNTNAP3 COA3 COL19A1 COL24A1 COLGALT2 COMMD3 COPG1 COX6A1 COXFA4 CRK CROT CRYBA2 CRYBB1 CRYBB2 CRYBG3 CTNNBL1 CX3CL1 CYP26A1 DCLK1 DDB2 DGKG DGKZ DIRAS2 DLG3 DMTN DNAJC11 DNASE1 DOK3 DOK6 DPF1 DPM2 DPYSL4 DSCAML1 DYNC1I1 EBP ECPAS EGR3 EHD3 EIF3I ELP3 ENO3 ENTPD7 ERAL1 ERCC1 ERFE ETV5 F7 FABP1 FAM135A FAM135B FAM78A FAM89B FDX2 FHOD1 FKBP1A GALK2 GALNT16 GALNT2 GALNTL5 GAST GBE1 GCNT4 GDF10 GET3 GFRA2 GGN GHITM GINS2 GLP2R GMEB1 GMIP GNA14 GNB1L GNG7 GPI GPR162 GPR63 GPR83 GRIP1 GRK3 GRM4 GRP GRSF1 GSK3A GSTO1 GTF2E2 GTF2F1 GUCY1A2 HAND2 HCCS HGD HIVEP3 HPS6 HRH3 HSPA4 HTR7 IDH3G IGF1 IMP4 IMPG1 ITGA7 KANK4 KCNA1 KCNA3 KCNAB2 KCNF1 KCNJ11 KCNMB4 KLF3 KLHL2 KLHL29 KNG1 LARP1 LCE3C LMBRD2 LMO4 LRFN3 LRP12 LRRC4C LRRC66 MAGIX MAP2K1 MARK4 MBOAT1 MCHR2 MCTP1 MDH1 MICU1 MIEF2 MLST8 MMD MOCS3 MPC2 MPDU1 MPI MPND MROH1 MRPL14 MRPL49 MRPS17 MSRB1 MTCH2 MTFR1L MTMR2 MYBBP1A MYCL MYL12B MYRFL NAPB NBAS NCS1 NDP NDUFAF5 NDUFB10 NFKBIE NMRAL1 NMU NOB1 NOPCHAP1 NPPC NPY NQO2 NRP1 NSF NUDT1 OAZ1 OPRK1 ORC5 OSTN OTUD5 PACSIN1 PALM3 PCP4L1 PCTP PCYT2 PDE4A PDE4DIP PDGFB PEX16 PFKP PGBD5 PI4KA PINK1 PITRM1 PLAC8L1 PLBD1 PLEKHH2 PLXNA2 PNPLA3 POLE4 POTEF PPEF1 PPM1F PPME1 PPP1R37 PPP2R1A PPP3R1 PRSS23 PRXL2A PSD PSD3 PSMA5 PSMB10 PSMB7 PSMC3 PSORS1C1 PTPN20 PWP2 PXMP4 QSOX1 RAB11A RAB29 RAB35 RAD18 RAD23B RAP1GAP2 RAPGEF5 RASGEF1A RASGRF2 RASGRP1 RASL10B RECK RFLNB RHEB RHOV RIC1 RIT2 RNF10 RNF123 RNF208 RNF43 RPTOR RRP1 RTN2 RUVBL2 S100A8 SACS SBF1 SCFD2 SCN2B SCNN1B SDCBP SDR39U1 SEH1L SEMA3G SENP3 SETMAR SFXN4 SH3BGRL3 SHMT2 SKAP1 SKIC2 SLA SLC12A8 SLC17A7 SLC17A8 SLC25A4 SLC35A2 SLC35F2 SMAP2 SMARCD1 SMYD2 SNRNP25 SNX32 SOD3 SOS1 SPHK2 SPPL3 SRGAP2 ST3GAL1 ST8SIA5 STAC2 STK24 SV2B SYN1 SYT12 SYT6 TAGLN3 TAMM41 TAOK1 TBR1 TCEA2 TDRD9 TERF2 TEX13B TFDP2 THOC7 TIMM22 TLK1 TMEM143 TMEM151A TMEM182 TMEM233 TMEM43 TNNT3 TOMM34 TOMM40L TOMM5 TPP2 TRIM17 TRIM2 TRIM37 TRMT61A TRPM2 TSKU TSLIG3A TSPAN5 TSPAN8 TTI2 TTLL12 TXNL4A UBL4A UBL7 UBOX5 UBTD2 UHMK1 UQCRC1 UQCRFS1 USH1C USP2 USP20 UTP25 VAC14 VCPKMT VPS53 VSTM2L WDR86 WFDC1 WNK2 WNT7A WSB2 XAB2 YDJC YIPF2 ZMAT3 ZNF18 ZNF469 ZNF823 ZNRD2 ZNRF4

Column: HBM-47-e70459-s001.docx-8-PLS1_4
Genes (362): ABCG4 ACAT2 ACTB ACTR3 ACTR3C ADGRL1 AKAP6 AKT3 ALDOC ALKBH3 ALKBH6 ALPK1 AMPH ANAPC1 ANAPC11 ANAPC15 AP2A2 AP2B1 API5 ARFGEF2 ARHGAP20 ARHGEF16 ARHGEF28 ARX ATF5 ATP1A4 ATP1B1 ATP5MK ATP6V0D1 ATP6V1H ATXN1 BAIAP2 BAX BCAP31 BNIPL BSPRY BTBD10 C19orf12 C8orf34 CA5A CA7 CAB39L CACYBP CADPS CALML6 CAMK1G CANX CAP1 CBX4 CCDC34 CCDC9 CDH6 CDHR3 CELSR2 CEP152 CFAP52 CHMP6 CHST11 CHST8 CKMT2 CLINT1 CLPSL1 CLVS2 CNOT12 CNTN4 COL16A1 COL4A1 COPS7B CORT COX10 COX6B1 COX6C CPVL CRTAC1 CSE1L CSRNP2 CTH CYB5B CYFIP2 CYP46A1 DACH2 DACT3 DAPK1 DDX10 DDX49 DEAF1 DGKQ DHX37 DMBT1 DNAJB13 DNAJC2 DNM1L DOC2B DPY19L1 DRD1 DRP2 DUSP19 DUSP3 DYDC2 ECHS1 EFHD2 ELAC2 ELK1 ELMO1 EMILIN2 ENO1 ETV1 FAM186B FAM209A FAM241A FAM32A FAR2 FBXO41 FBXW2 FGD4 FGF13 FHL2 FILIP1 GABRD GDPD5 GLRX3 GOLGA7B GPATCH2 GPR26 GRAP GREM2 GRIA3 GRIN1 GRK2 GTF2H5 GXYLT2 GYS1 H2AC6 HACL1 HBM HCFC1 HIF1AN HIGD2A HLCS HMGA1 HMGXB3 HOMER3 HS3ST4 HS3ST5 HSD11B1L HSD11B2 HSPB2 HUNK IFNGR2 IGFBP6 IKBKG IL27RA INTS11 IQCB1 IQSEC1 ITGA11 ITPA KAZALD1 KCNC4 KCNK6 KCNQ5 KCNS1 KCNV1 KIF3C KIFAP3 KLK10 KRABD3 KSR1 KYNU LAMTOR1 LEMD3 LIPC LRRC47 LRRC59 LTV1 MAP1A MAPK11 MATK MAZ MDH2 MEIS3 MGAT4C MICA MICALL1 MIF MKS1 MLPH MOSPD1 MPP1 MPP7 MPPE1 MRGBP MRPS25 MTA2 MTERF4 MTOR MYADM MYO16 NABP1 NBEA NCAPG2 NCK2 NDUFA12 NDUFS1 NECAP1 NEU3 NME7 NMNAT3 NOL4L NOL9 NOP16 NT5DC1 NTHL1 NUBP1 NUDT22 OAZ2 OCEL1 OPCML ORC6 OXNAD1 OXSM P2RX6 PACS1 PAPSS1 PCDHGC5 PCMT1 PDK3 PDRG1 PFN1 PGBD1 PIAS1 PIP5K1C PLBD2 PLCH1 PLEKHB2 PNKD PNKP POC1A POMGNT2 PPARD PPIH PPP1R13B PPP1R17 PPP1R9A PPP3R2 PPP4R4 PRKAA2 PRKCB PRKCQ PRKDC PRKN PRRX1 PRXL2B PSMC2 PSMD1 PSRC1 PTPRS PTX3 PYCR3 PYGB RAB11FIP3 RAB15 RAB3IP RABEP2 RAF1 RALYL RAPH1 RASSF5 RGS4 RINL RITA1 RNF128 RNF157 RNF6 RPAP1 RPF2 RPS6KA5 RRP7A RSPO3 RUNDC3A SAMD1 SELENOI SEMA5A SEMA6B SERINC3 SFXN3 SIRPB1 SIRPG SLC36A1 SLC4A7 SLIT1 SLX9 SMAD3 SMAP1 SNAI2 SNAP25 SNUPN SNX11 SORT1 SPHKAP SSTR2 STC2 STMN2 STOML1 STYXL1 SULF2 SV2A SYNGR1 SYT2 TAFA1 TANGO6 TBC1D22B TBC1D25 TBCC TCP1 TESC TESPA1 TEX26 TFPT THAP7 TIMM50 TKFC TKTL1 TLNRD1 TMEM120A TMEM121B TMEM132D TMEM178A TRAF7 TRIM25 TSFM TSPAN2 TTBK1 TTC9C TUBA3C TUBA8 TWF2 U2AF2 UBE2D4 UBQLN4 UBXN8 UPP2 UQCC4 UQCR10 UQCRC2 USB1 USP12 VAMP4 VASH2 VIPAS39 VIPR1 WASL WDR47 YJEFN3 YWHAB ZDHHC7 ZFP1 ZMAT2 ZNF385D ZNF418 ZNF835 ZP3

Column: HBM-47-e70459-s001.docx-8-PLS1-
Genes (391): ABCA1 ABCA5 ACADM ACOT9 ACOX1 ACVR2B ADAM8 ADH5 AGO4 AGPAT5 ALG10 AMPD3 ANKRA2 ANKRD36B ANXA5 APOC1 ARAP3 ARL6IP5 ARL9 ARPIN ARRDC3 ASPRV1 ATAD2B BCL2 BHLHE41 BIRC2 BRINP3 BTBD17 BUD13 C1R CACFD1 CALB2 CAMK2N2 CARTPT CASC3 CASP10 CASP3 CBLB CBR4 CC2D1B CCAR1 CCDC125 CCDC136 CCDC152 CD247 CD2AP CD46 CD53 CD55 CD82 CELF6 CENPC CEP135 CEP85L CLDN15 CLK1 CMTR2 CNNM4 CNOT6 CNTRL COQ10A COX20 CREB1 CREB3L2 CREBRF CRTAP CSTF3 CTPS2 CYP1B1 CYP2J2 CYS1 DDX60L DEFB123 DEK DEPTOR DLG5 DLK1 DMKN DNAAF2 DNAAF5 DNAJB4 DRD2 DSE DTX3L DUSP16 EFEMP1 EIF4EBP2 ELP1 EPHA3 EPS8 EVI5 FAM133A FAM91A1 FANCC FANCL FBXL4 FBXO8 FCHSD2 FGF2 FIGN FNBP1L FOXP2 FRZB FSIP1 G3BP1 GABRG1 GALC GALNT7 GARRE1 GASK1B GCN1 GKAP1 GPAM GPR137C GPX7 GTF2IRD1 H2AZ2 H3-3B H3-4 H3-5 H3C7 HAMP HDAC7 HELLS HIPK2 HMGB2 HNRNPA1 HNRNPF HNRNPH3 HP1BP3 IFI44 IFI44L IFIT3 IGSF1 IKZF4 IMPA2 INPP5D IQCN IQUB IRF9 ISG15 ISG20 KDELR2 KDSR KIAA1328 KIF27 KLHDC1 KLHL24 KLHL32 KLHL9 KRABD2 KRIT1 LARP7 LIMK2 LRRC34 LRRFIP2 LSM14A LSM5 MAP3K1 MAP3K20 MARVELD1 MASP1 MAT2A MCAM METTL14 MFSD1 MFSD8 MGAT4A MGP MIDEAS MIER1 MTERF2 MTHFD2L MVP MXI1 MYO7A N4BP2 N4BP2L1 NAIP NCOA3 NDRG2 NEK7 NEK9 NELL1 NID2 NINL NKAIN1 NKAP NMD3 NPAT NR2F1 NR2F2 NT5C2 NT5E NUP54 ODR4 OGFOD3 OLFML2A OLR1 OSGEP PABPC5 PAGR1 PAICS PALS1 PAM PAPOLA PATJ PATZ1 PCDHGA12 PCGF5 PCMTD2 PCNX4 PCYOX1 PDE4B PDK1 PEG3 PGBD2 PHF2 PHF21B PHIP PHKA1 PHYHIPL PLCXD3 PLOD2 PLSCR1 PLXND1 POLK POU3F2 PRP4K PRPF18 PTBP3 PTCH1 PTPRJ RADIL RANBP17 RARRES2 RASA3 RASIP1 RASSF4 RBAK RBBP8 RBL2 RBM19 RBM22 RBMXL1 RCAN3 RELN RHO RMI1 RND2 RNF114 RNF169 ROCK1 RORB RSRP1 RYK SAA2 SALL2 SAPCD2 SEC11A SEC31B SEMA6D SENP7 SEPHS1 SERP1 SERPINB6 SERPING1 SESN3 SKA2 SLAIN2 SLC15A3 SLC17A6 SLC22A10 SLC25A17 SLC35D1 SLC38A10 SLC39A6 SLCO2B1 SLF1 SLTM SLX4IP SMAD1 SMAD5 SMARCC1 SMC6 SMCHD1 SMIM15 SPX SRP72 SRSF1 SSH3 STAG1 STAG2 SUPT20H SURF6 TAS2R45 TCEAL3 TCEAL6 TDRD1 TDRD6 TET1 TFPI THAP6 THOC2 THSD7A TIGD7 TIMELESS TIMP3 TMED2 TMED7 TMEM106B TMEM132E TMEM267 TMEM35B TMEM39A TMEM41B TMEM91 TMPO TMSB15A TMTC2 TNFAIP2 TNFRSF1A TNS2 TPP1 TPR TPSG1 TRANK1 TRIP11 TRMT5 TSHZ3 TSPAN11 TSTD2 TTC38 TUBE1 TUT4 TWSG1 TXLNG TXNRD3 UBA6 UBR5 UEVLD UHRF2 UPF1 UPF3A USP13 USP16 USP18 UST VASN VWC2L WDFY1 WDR35 WDR90 WDR97 WNT3 WTAP XIAP XRN1 YIPF6 ZBED6 ZC3H12C ZC3H6 ZCCHC8 ZCCHC9 ZEB1 ZFAND4 ZFHX4 ZFP90 ZNF22 ZNF24 ZNF292 ZNF334 ZNF33A ZNF34 ZNF345 ZNF396 ZNF417 ZNF484 ZNF502 ZNF512 ZNF518A ZNF521 ZNF562 ZNF573 ZNF606 ZNF618 ZNF660 ZNF700 ZNF726 ZNF75A ZNF772

Column: HBM-47-e70459-s001.docx-8-PLS1-_2
Genes (399): AARD AASDH ABCD4 ABHD14B AHI1 AKAP17A ALMS1 ANKRD26 ANTXR1 APOE ARHGAP29 ARHGEF15 ARID1A ARL4A ASIC4 ATP6V0E1 ATPSCKMT B2M BCAR3 BICRAL BKGD BMPR1B BNIP2 BOD1 C14orf132 C16orf89 C2CD5 C2orf68 C3orf38 C9orf40 C9orf50 C9orf72 CABLES1 CACNA1G CAND2 CAPN2 CASP8AP2 CATSPERQ CAV2 CAVIN3 CCDC102A CCDC121 CCDC174 CCDC50 CCDC9B CCNG1 CCNK CD109 CD200 CDC42EP4 CDH23 CEACAM1 CEBPD CEBPZ CEP350 CFAP69 CFAP91 CFHR3 CHAT CHD2 CHD6 CHD9 CIRBP CITED4 CLGN CLIC4 CMTM6 CNTNAP4 COL27A1 COL5A1 COLEC12 CPAP CREBBP CRLF3 CUX1 CXXC4 DAZAP2 DBP DDX17 DDX52 DDX60 DIAPH1 DIPK1C DLG1 DMTF1 DNAJC3 DND1 DNER DNMT3B DONSON DUSP1 DVL2 EBAG9 EEF1A1 EEF1D EHMT1 ELP2 EME2 EPC1 ERICH5 ERN1 ESCO1 ETNPPL F3 FAM114A1 FAM13B FAM185A FBRSL1 FCF1 FGFR3 FGL2 FIMP1 FNBP1 FRMD6 FSTL1 GABRE GGT1 GLIS3 GLTPD2 GPR146 GPR37L1 GREB1L GRIA4 GXYLT1 H3C1 H3C3 H4C1 H4C4 HAT1 HELZ HGSNAT HIC2 HIPK3 HMGN2 HNRNPR HPS4 HSD17B11 HSPD1 IBTK IFIT1 IFRD2 IFT88 IGSF3 IL1B INTS2 IRF2BP2 ITPRID2 ITSN2 JAM2 KCNB2 KCND3 KIAA1958 KIF16B KIF19 KLF15 KRT3 LCE2D LEPROT LIFR LIMS1 LINGO2 LMAN1 LONRF3 LRCH2 LRP10 LRP2BP LSM8 LXN LYSMD3 MAGI2 MAGI3 MAPK6 MARCKS MATN2 MCL1 MCMBP MET METTL18 MGARP MIMS2 MLH3 MMGT1 MRGPRE MRO MSANTD4 MSRB3 MTPAP MYBPC1 MYEF2 MYL7 MYMK MYO1B MYO5C MYOZ3 MYT1 N4BP2L2 NAALAD2 NAGLU NAP1L3 NCBP3 NCR2 NDRG1 NFE2L2 NGB NINJ1 NKTR NR1D2 NR2C1 NRROS NTNG1 NUB1 NXNL2 ODAD4 PAG1 PATL1 PBLD PBRM1 PCMTD1 PDE10A PDE7B PDGFD PDGFRB PDIK1L PDZD2 PEX13 PEX6 PFN4 PGM3 PHF8 PIGC PIGL PLAT PLEKHF1 PLK5 PLPP5 PLXNC1 PON2 PPP2R3B PRC1 PRELID2 PRSS36 PRSS56 PSME3IP1 PTN PTPN3 PTPRB PUM1 PXDN PYCR2 RAB21 RABGGTB RAD54L2 RAI1 RASGEF1B RB1 RDX REST REV1 RFTN2 RFXAP RGL2 RGS16 RGS17 RIPK1 RNF216 RNLS RNPC3 RORA RPL37A RPS23 RPS4X RPS6KA1 RPS8 RWDD3 S1PR1 SAMD5 SBDS SCAF11 SCRN1 SENP1 SERINC5 SETD6 SFTPC SHROOM3 SIX5 SLC22A31 SLC24A4 SLC25A20 SLC29A3 SLC50A1 SLC66A3 SMARCAL1 SMC5 SMIM14 SMIM22 SNAP23 SNX20 SNX5 SNX7 SOX2 SOX4 SP1 SP4 SPAST SPRYD4 SPTSSA SREBF1 SRPK3 SRSF4 SRSF8 STAT4 STAT5B STMN1 STRIP2 SUCO SUZ12 SYCP2 SYNE3 TAF2 TANK TAS2R43 TASOR TBCEL TCAIM TCEAL2 TCF7L2 TDRD10 TET2 TFEC TGFBR1 THAP5 THBS2 THEM4 TIA1 TMED5 TMEM129 TMEM164 TMEM230 TMT1A TMTC4 TNRC6A TOB1 TOPORS TP53I3 TRAF3IP2 TRIM39 TRMT13 TSHZ1 TSHZ2 TTC7A TTC8 TUBB2B UBE2E1 UBN2 UNC119B USP1 USP51 VEZF1 VPS54 WSB1 XAF1 YAE1 YES1 ZBED8L ZBTB10 ZBTB21 ZBTB8A ZC3H11A ZCRB1 ZDBF2 ZFP37 ZFP41 ZFR2 ZMYM4 ZNF181 ZNF195 ZNF268 ZNF322 ZNF347 ZNF362 ZNF395 ZNF404 ZNF445 ZNF550 ZNF566 ZNF569 ZNF600 ZNF611 ZNF614 ZNF620 ZNF718 ZNF738 ZNF766 ZNF774 ZNF785 ZNF83 ZNF850 ZNRF2 ZSCAN9

Column: HBM-47-e70459-s001.docx-8-PLS1-_4
Genes (278): ABCC5 ACVR2A AGBL5 AIFM2 AMT ANKRD44 AOAH APOL6 ARB2A ARLN ARMC2 ATAD3B ATF7IP ATM ATOSA ATP11B ATP6V1G1 ATP8B3 B4GALT1 BBS1 BBX BET1 BLM BRD3 BTBD7 BTG2 BTN2A1 CA4 CASP7 CAV1 CD164 CDC73 CDK19 CEP290 CEP57 CEP95 CFDP1 CHD1 CHIC2 CHSY1 CLIC3 CNOT6L CNTN5 COL9A1 CRIP3 CRY1 CSK CUX2 DCBLD2 DDX21 DDX23 DDX3X DHX40 DIRAS3 DIS3 DOCK1 DPY19L4 DXO EAF2 EDNRB EHD2 EIF1B EIF3A EIF3H EIF4A3 EMILIN3 EMSY ERBIN FAM161A FAM76B FBN1 FNBP4 FOXD1 FPGT FRAT1 FUCA2 FZD5 GALNT10 GCSH GLUD1 GOLGA6L10 GPATCH8 GPRASP3 GPSM1 GRM7 GSAP GSTK1 H2AC21 HAUS1 HDAC6 HES4 HNRNPA3 HNRNPDL HNRNPH1 HS3ST1 HSPA5 HTR3C IFT74 IKZF5 IL17RE ILDR2 ILKAP INSM1 INTS7 IRF3 IRF7 ITGB3BP JAK2 JCAD JMJD1C KDM4D KHNYN KIF1C KIF2C KIRREL3 KLRG1 KMT2A KMT2E KTN1 LACTB2 LHFPL6 LIG1 LRIG1 LRRC17 LRRIQ1 MAMSTR MAP7D3 MATR3 MED12L MED28 MFN1 MICAL1 MID2 MKLN1 MLYCD MNAT1 MOGAT2 MPHOSPH10 MRFAP1L1 MROH7 MST1 MTAP MTMR11 MUTYH MXD1 NANOS1 NELFCD NEXMIF NHLRC3 NIPAL3 NONO NOTCH2 NPHP1 NSL1 NUP160 NUP43 OGFRL1 PAIP2B PALLD PARP14 PARVB PCBP4 PCDH11X PCDHB5 PCNA PFDN5 PHF21A PHYH PHYHD1 PIDD1 PIGA PIGP PLEKHA7 PLEKHO2 PLXNB2 PMS1 PNPLA8 PNRC1 POMT2 POU2F2 PPFIA1 PPFIBP2 PRKD1 PRKD3 PRPH2 PSME1 PSPH PTCD3 PTGER1 RAD21 RANBP3 RBL1 RBM7 RCAN1 RCN1 RELA RFTN1 RHBDF1 RHPN2 RIMS3 RMDN2 RNF135 RPIA RPL11 RPN1 RPS11 RPS13 RSPRY1 SCARB2 SCO1 SDC2 SEPTIN4 SF1 SGK3 SGPL1 SHISAL2A SHROOM1 SLC25A47 SLFN11 SLITRK6 SMARCA5 SMNDC1 SP140L SRI SSPN SSR1 ST13 STX16 STX17 TAB2 TAOK3 TAP1 TCEAL7 TDP1 TEP1 TM2D1 TMEM245 TMEM50B TMIE TMSB15B TNRC6C TOB2 TP53AIP1 TSEN2 TWF1 TYMS UAP1L1 UBE2Q2 UNK URI1 USP49 VPS13C VSIR WAC WDR11 WDR19 WDR49 WDR75 WFS1 WNT4 ZC3H7A ZFHX3 ZFYVE26 ZNF10 ZNF225 ZNF251 ZNF254 ZNF280A ZNF319 ZNF491 ZNF493 ZNF621 ZNF625 ZNF709 ZNF789 ZRSR2 ZSCAN16 ZXDB
